Source: Rummagene, which extracts columns of genes from supplementary tables. Genes are given as human symbols even where the study used another organism, and not in the table's order.

Genes (6): TRPC6 TRPV1 TRPV2 TRPV3 TRPV4 TRPV6
Column: nn3c09814_si_001.pdf-3-TRPC4

Paper: PMC10867885
